Paper: PMC12563597
Gene lists read by software from the paper's tables and supplementary files (Rummagene). Names were converted to human gene symbols, whatever the organism studied; row order is not kept.

Column: cancers-17-03326.nxml-Table_2-Year
Genes (11): PHYHIPL, RGR, FGF13, E2F6, NFKB1, TBPL1, SEMA4G, PPM1L, NRG3, PSMB8, USP28

Column: cancers-17-03326.nxml-Table_2-Target
Genes (6): GATA3, CYP1B1, ADCYAP1R1, IRX5, SEMA4G, TFPI2
